Paper: PMC6208125
Source: Rummagene, which extracts columns of genes from supplementary tables. Genes are given as human symbols even where the study used another organism, and not in the table's order.

Column: 13073_2018_590_MOESM4_ESM.xlsx-Table_S3-Unnamed_1
Caption: from the clinical analysis were not included due to low-quality genomic data; Additional file **4**  Supplementary tables for the manuscript. (XLSX 60 kb)
Genes (106): ABLIM1, USP34, GALNT18, FRMD6, FANCB, PDK1, BOC, FER, SLC1A1, CPNE2, STRN3, CALU, HTATSF1, TRAPPC4, MACC1, PAK6, BMAL2, NOP2, RHOA, BACH1, ZNF180, TFG, GET3, SQOR, MACF1, LRP6, PARP6, SCAP, EIF5B, ATP2B4, ITGAV, SHROOM3, GINS3, CDON, DEPDC1B, SLC71A2, PPP2R3C, ZNF121, IP6K3, SETD2, NEK1, JUND, USP53, STYXL1, PDE3A, IGF1R, SGPP2, TNS3, ATP2B1, FOXP1, ZMYND8, COMMD10, DENND5B, HHAT, MSN, TRAPPC14, FRAS1, BRIX1, NIPBL, TSPAN18, RALGAPB, PECAM1, POT1, LAMA1, CD9, SRGAP1, KMT2E, COL14A1, TBK1, GATM, PAX6, PUM1, PRKD2, SPNS2, SEL1L3, PXDNL, ITSN2, PPRC1, MAPK14, RTF2, AZIN1, ADAMTS1, DMTF1, AGPS, UTRN, EHF, CFAP36, ARHGEF12, SWI5, NLRP9, MEF2A, CDH13, PLPPR5, NARS2, ARID1A, ESR1, ANKRD13C, TRIQK, KRIT1, FNTA, NUP88, SYT1, VDAC2, AKR1C1, ZNF410, NUCKS1

Column: 13073_2018_590_MOESM4_ESM.xlsx-Table_S3-Unnamed_4
Caption: from the clinical analysis were not included due to low-quality genomic data; Additional file **4**  Supplementary tables for the manuscript. (XLSX 60 kb)
Genes (103): PRELP, PARVA, GRIK1, LPCAT3, PCMTD1, LHFPL3, DRC3, HUS1, DPY30, PGLYRP2, AKR1E2, CALD1, TTC23, AFG2B, BBS5, BUB1B, EYA1, KLHL3, NKAIN1, SUPT3H, LDB2, ITPK1, DCBLD2, MEF2C, AEBP2, TOR1AIP2, RTF2, GAL3ST4, KCNMB2, CNGB3, SQOR, MIMS2, RAI14, MPPED2, VEPH1, FARSB, SYNPO2, NLRP5, COMMD10, PIAS1, KCND2, ADGRG7, KCNJ5, RBBP5, PLEKHG6, AKR1B10, WT1, NLRP1, LRRC40, FCHSD2, LSM4, STK38L, MTCL2, RGN, XPO1, SLC37A1, NICN1, NECTIN2, SLC35A3, BCAT1, HEXA, EIF4E3, ZNF420, KASH5, ADK, CHP1, TRUB1, KCTD1, CCDC170, MOSPD2, ATAD2B, SRGAP1, SPATA6L, ZFP62, DLEU7, ABCA12, NELL1, SEMG2, PHKB, MANSC1, EYA2, CENATAC, SKP2, BRS3, NFE2L2, C1D, RBM7, RSF1, RFC4, RIC8B, NFKBIA, MSI2, GRB2, CNOT1, CSPG5, DEPTOR, CCL24, CCBE1, ST3GAL4, CTNNA2, MILR1, PTBP1, MKX
